Paper: PMC9492672 (part 2 of 35)
Gene lists read by software from the paper's tables and supplementary files (Rummagene). Names were converted to human gene symbols, whatever the organism studied; row order is not kept.

Column: 41467_2022_33140_MOESM5_ESM.xlsx-322320_3_data_set_6842449_rh6lh-MIC_Knn_m3
Caption: segregation, we identified pathways that are differentially weighted in each microglia subtype using gene module**2**  Supplementary Data 2
Genes (846): AARS1, ABCA5, ABHD8, ACHE, ACSL3, ADAM23, ADAMTS8, ADARB1, ADGRV1, ADRA1A, AFG3L2, AGAP2, AGAP3, AGL, AK1, AKAP11, AKAP12, ALCAM, AMPH, ANK2, ANKRD29, ANKRD46, ANKRD9, ANO3, ANTKMT, AP2A1, AP2B1, AP3B2, AP3M2, APBB1, APC, APLP2, APOLD1, APPL1, ARF5, ARHGAP20, ARHGAP29, ARHGAP5, ARHGDIA, ARHGEF25, ARHGEF3, ARHGEF7, ARHGEF9, ARPC2, ARPP19, ARPP21, ARX, ASB8, ASXL3, ATF4, ATL1, ATP13A2, ATP1A1, ATP1A4, ATP1B1, ATP2A2, ATP2B1, ATP2B2, ATP5F1B, ATP5F1C, ATP5F1D, ATP5IF1, ATP5MC1, ATP5PB, ATP6AP2, ATP6V1A, ATP6V1B2, ATP6V1C1, ATP6V1F, ATP6V1H, AURKAIP1, AXIN2, AZIN1, B4GALT6, BAG1, BAIAP2, BASP1, BEX3, BHLHE40, BNIP2, BRI3, BRINP2, BRSK1, BSCL2, BTBD3, BTBD8, BZW1, C12orf76, C1QL3, C1orf52, C2orf72, C2orf80, C8orf88, CA11, CAB39L, CABP1, CACNB1, CACNB3, CACNG2, CALM2, CALY, CAMK1, CAMK2A, CAMK2B, CAMK2D, CAMK2N1, CAMKK1, CANX, CAP2, CASP2, CBX6, CCDC127, CCDC136, CCDC25, CCDC82, CCDC85A, CCDC85B, CCDC9, CCKBR, CCT7, CDC14B, CDC42EP5, CDH9, CDK16, CDKL2, CDKN1B, CDKN2D, CDO1, CDS1, CELF3, CELSR2, CEND1, CENPV, CEP15, CHGB, CHMP1A, CHMP5, CHN1, CHRNA2, CIAO2B, CIAPIN1, CIPC, CIRBP, CITED1, CKAP4, CKB, CLCN4, CLIP2, CLIP3, CLIP4, CLNS1A, CLPP, CLSTN1, CLSTN3, CLTC, CLU, CMAS, CNKSR2, CNNM1, CNRIP1, CNTNAP4, COBL, COCH, COL4A6, COPS7A, COPS8, CORT, COX5B, COX7A2, COX7A2L, COX7B, COX8A, CPE, CPLX2, CPNE5, CPNE7, CREG2, CRHBP, CRMP1, CRYM, CSDE1, CSNK2B, CTSL, CTTN, CXADR, CXCL14, CXXC4, CYB561, CYSTM1, DCUN1D5, DDX1, DDX24, DDX3X, DDX5, DHCR24, DHX40, DIPK1B, DIRAS2, DKK3, DLG3, DLK2, DLX1, DLX2, DLX6, DNAJB14, DNAJB6, DNAJB9, DNAJC6, DPF1, DPYSL2, DSTN, DUSP1, DUSP10, DUSP8, DYNC1I1, EAF1, EBP, EEF1A2, EFR3A, EGR1, EGR3, EGR4, EIF1B, EIF3B, ELAPOR2, ELAVL4, ELOVL4, EMX1, EMX2, ENC1, ENDOG, ENO2, ENPP5, ENTPD4, EPN3, ERRFI1, ESRRA, ESRRG, ETS2, EXTL2, FABP3, FABP5, FAHD1, FAIM2, FAM131A, FAM171B, FAM174A, FAM219A, FAM241B, FAM3C, FAM81A, FBXL15, FBXO3, FBXW5, FBXW7, FEM1B, FEZF2, FGF1, FGF12, FHL1, FIS1, FKBP2, FKBP3, FMR1, FNDC5, FRG1, FXYD1, GABBR1, GABBR2, GABRA1, GABRA3, GABRA4, GABRD, GABRG2, GAD1, GAD2, GAP43, GATM, GDA, GDAP1, GDI1, GET1, GFRA2, GIPC1, GLRB, GNAO1, GNAS, GNAZ, GOT1, GPBP1, GPI, GPM6A, GPR107, GPR158, GPR22, GPR83, GPRASP1, GRIA1, GRIA3, GRIA4, GRINA, GRK2, GSG1L, GSTA4, GUCY1B1, GUK1, H2AZ1, HABP4, HACD3, HAGHL, HAPLN4, HAPSTR1, HDAC11, HIKESHI, HIPK1, HIVEP2, HLF, HOOK3, HPCA, HRAS, HRH3, HSP90AA1, HSPA12A, HSPA9, HSPH1, HTATSF1, HTR2A, HTR2C, ICA1, ICAM5, ID2, IDH3B, IFI27L2, IFT22, IFT57, IGIP, IGSF8, INHA, INTS2, IPO5, IQSEC1, IRAG1, IRGQ, ITM2C, ITPKA, JCAD, KATNB1, KBTBD2, KCNA2, KCNC1, KCNC2, KCNC3, KCNIP2, KCNK3, KCNMB4, KCTD17, KIDINS220, KIF1A, KIF21A, KIF5A, KIF5C, KIFAP3, KLC1, KLF10, KLF9, KLHL13, KLHL23, KLHL42, KNDC1, KRT17, L1CAM, LAMP5, LAMTOR3, LANCL1, LENG9, LGI1, LGI2, LGI3, LHX2, LIN7B, LIN7C, LINGO1, LMO1, LMO3, LMO4, LMO7, LNPK, LRP3, LRRC49, LSM5, LUZP1, LYSMD2, LZTS1, LZTS3, MAL2, MAOB, MAP1A, MAP1B, MAP1LC3A, MAP2, MAP2K4, MAP6, MAP7D1, MAP7D2, MAP9, MAPK10, MAPK4, MAPRE3, MBNL2, MDH2, MED19, MED21, MFN2, MICAL2, MKRN1, MKX, MLST8, MMD, MMP15, MOAP1, MOXD1, MPP2, MRAS, MRI1, MRPL3, MRPL40, MRPL51, MRPS21, MRPS30, MT3, MTCH1, MTFR1L, MTMR6, MTPN, MTX2, MYADM, MYH10, MYL12B, MYT1L, MZT1, NAA38, NAF1, NAP1L2, NAP1L3, NAPA, NCALD, NCAN, NCDN, NCOA7, NDFIP2, NDUFA12, NDUFA2, NDUFA6, NDUFA8, NDUFAF4, NDUFB11, NDUFB2, NDUFB3, NDUFB5, NDUFB7, NDUFB9, NDUFS2, NDUFS3, NDUFS5, NDUFS8, NDUFV1, NDUFV2, NEFH, NEFL, NEFM, NELL2, NEUROD6, NGEF, NICOL1, NIPAL2, NME1-NME2, NMT2, NOVA1, NOXO1, NPTX1, NPTXR, NPY, NR1D1, NR1D2, NR2F1, NR4A2, NRCAM, NRGN, NRIP3, NRN1, NRXN2, NSF, NSG2, NTNG1, NUAK1, NUCKS1, NUCLEOLIN, NUDC, NUDT11, NUDT16, NUDT21, NXPH3, NYAP1, OAT, OLFM1, OPN3, OPRL1, OTUB1, OXLD1, PACSIN1, PAFAH1B2, PAK1, PCBP4, PCDH10, PCDH8, PCDHAC2, PCIF1, PCLO, PCP4, PCSK1, PCSK1N, PDE1A, PDE4DIP, PDHA1, PDP1, PDS5B, PDYN, PEG3, PENK, PFDN2, PFDN6, PFKP, PGBDF, PHB1, PHF24, PHYHIP, PHYHIPL, PIANP, PIBF1, PICK1, PIK3R1, PINX1, PIP4K2B, PJA2, PKNOX2, PLEKHA6, PLEKHA7, PLEKHD1, PLEKHJ1, PLK2, PLPPR4, PLPPR5, PNKD, POLE3, POLR2F, PPARGC1A, PPM1G, PPP1R1B, PPP1R9B, PPP2CB, PPP2R2C, PPP3CB, PRCC, PRDM2, PRDM8, PRDX6, PREPL, PRKACB, PRKAR1A, PRKAR2B, PRKCG, PRKCZ, PRPF19, PRRT2, PSMA1, PSMA4, PSMA5, PSMB1, PSMB10, PSMB3, PSMB4, PSMB5, PSMB6, PSMC5, PSMD2, PSMD7, PSMD8, PTGFRN, PTGIR, PTPN11, PTPN3, PTPN5, PTPRN, PTPRZ1, PURA, PURG, PVALB, PXDNL, PYURF, RAB12, RAB14, RAB15, RAB2A, RAB39B, RAB3C, RAB5IF, RAB6A, RABAC1, RAI1, RALBP1, RAPGEFL1, RASGRF1, RASGRF2, RASL11B, RBBP7, RBM42, RCAN2, RCN2, RDH14, REEP2, RET, RETREG2, REX1BD, RGS16, RGS3, RGS4, RGS5, RGS7BP, RGS8, RGS9, RHBDD1, RND1, RNF11, RNF146, RNF34, RNF6, RNMT, RPH3A, RPL27, RPL31, RPL36AL, RPL8, RPL9, RPS13, RPS25, RRM2B, RSPH14, RTN1, RTN4, RTN4R, RTN4RL2, RUNDC3A, RUSC1, RWDD2A, SACS, SALL2, SATB1, SATB2, SAXO2, SCAMP5, SCAND1, SCD5, SCG5, SCN1A, SCN2A, SCN2B, SCRG1, SCRT1, SDC3, SEC61G, SEMA7A, SERGEF, SERINC1, SERP2, SERPINE2, SETD6, SEZ6L2, SF3B4, SH2D5, SH3GL2, SHISA4, SHOX2, SIPA1L1, SIPA1L2, SLBP, SLC10A4, SLC12A5, SLC17A6, SLC1A2, SLC22A17, SLC25A12, SLC25A22, SLC25A27, SLC25A3, SLC25A4, SLC25A46, SLC30A6, SLC36A1, SLC39A10, SLC4A10, SLC5A7, SLC60A1, SLC6A17, SLC9A6, SLITRK4, SMARCA1, SMARCA5, SMYD2, SNAP25, SNAP91, SNAPC3, SNCG, SOD1, SOX5, SP9, SPARCL1, SPRY1, SPTBN1, SRCIN1, SRP14, SRPRB, SSBP3, SST, SSX2IP, ST6GAL2, ST6GALNAC6, ST8SIA3, STARD10, STARD3NL, STEAP2, STIP1, STMN2, STMN3, STOML2, STRAP, STRBP, STXBP1, SUCLA2, SV2A, SV2C, SYBU, SYN1, SYN2, SYNPO, SYNPR, SYP, SYT1, SYT11, SYT13, SYT4, SYT5, TACC2, TAFA2, TAGLN3, TAMALIN, TARBP2, TAX1BP1, TBR1, TCAF1, TCEAL2, TCEAL5, TCF7L2, TEF, TEKT1, TERF2IP, THRA, THRB, THY1, TIPRL, TLCD3B, TM2D3, TMEM130, TMEM151B, TMEM160, TMEM25, TMEM255B, TMEM35A, TMEM59L, TMOD2, TOMM20, TPGS1, TRHDE, TRIB2, TRIM2, TSC22D1, TSPAN13, TSTD1, TTC3, TTC9B, TTI1, TTYH1, TUBA4A, TUBA8, TUBB, TUBB2A, TUBB2B, TUBB4A, TUBB4B, TUSC3, TXN2, TYRO3, UBB, UBE2Q1, UBE2S, UBXN6, UNC80, UQCRB, UQCRQ, USF2, USP11, USP22, USP33, USP5, VAMP4, VAT1L, VDAC1, VDAC3, VIPR2, VSIG8, VSNL1, VSTM2L, WASF1, WDR45B, WDR47, WNT3, WSB2, YJEFN3, YTHDF2, YWHAB, YWHAG, YWHAQ, ZBTB38, ZBTB47, ZC3H15, ZDBF2, ZDHHC23, ZFAND5, ZHX1, ZIC1, ZMIZ2, ZMYND11, ZNF358, ZNF365, ZNF428, ZNF483, ZNF503

Column: 41467_2022_33140_MOESM5_ESM.xlsx-322320_3_data_set_6842449_rh6lh-MIC_Knn_m4
Caption: segregation, we identified pathways that are differentially weighted in each microglia subtype using gene module**2**  Supplementary Data 2
Genes (853): AANAT, ABCB9, ABCD4, ABHD3, ABHD6, ACAD9, ACO1, ACOX1, ACOX2, ACSS2, ACTL6A, ACTN4, ACTR3B, ACVR1, ADA2, ADAMTSL1, ADCY9, ADISSP, ADRA1B, AFAP1, AFG2B, AGO1, AIDA, AIF1, AIFM1, AKAP17A, AKT2, ALDH6A1, ALDH9A1, ALDOC, ALKBH7, ANAPC10, ANAPC16, ANAPC5, ANGEL2, ANGPTL6, ANKLE1, ANKLE2, ANKRD27, ANPEP, ANXA10, ANXA2, ANXA6, APOBEC3H, AQP1, ARAF, AREL1, ARHGAP1, ARHGAP4, ARID4B, ARL13B, ARL5A, ARL6IP5, ARL8A, ARMH3, ARNT, ARPC1B, ASPSCR1, ASXL1, ATAD1, ATAD5, ATF2, ATG12, ATG5, ATP6V1E1, ATXN2L, AUNIP, AVPR2, AXIN1, B4GALNT4, BATF2, BBOF1, BBS4, BCS1L, BEX5, BHLHE41, BHMT, BPHL, BRAT1, BRD10, BSG, BUB3, C11orf24, C18orf54, C2, CA7, CACNA2D2, CAPN15, CARM1, CASP6, CASP8AP2, CATSPERG, CBFA2T2, CBLL1, CBX4, CCDC183, CCDC57, CCNG1, CCNL1, CCT4, CCT6A, CCT8, CD99, CDC42BPB, CDC5L, CDKN1A, CEBPE, CENPK, CEP152, CEP164, CEP295, CEP57, CERS4, CFAP77, CFAP99, CHCHD6, CHIC2, CHODL, CHP1, CHTOP, CIAO2A, CIZ1, CLASRP, CLDND1, CLEC11A, CLEC4E, CLIP1, CLK4, CLN6, CLOCK, CLPB, CLXN, CNIH4, CNOT6, CNOT8, CNPY4, CNTN2, COA8, COG2, COG6, COL27A1, COMMD5, COPB1, COX15, CPAP, CPSF3, CPSF6, CPT1A, CPVL, CPXM2, CRACD, CRCP, CREM, CRKL, CRLS1, CRNKL1, CRTC1, CRYBG3, CRYL1, CRYZL1, CS, CSE1L, CSNK1D, CSRNP3, CST7, CSTF3, CTBP2, CTBS, CTIF, CTNS, CTSO, CUL9, CUTA, CXXC5, DAB1, DAG1, DAP3, DAZAP1, DCAF7, DCUN1D2, DDX52, DENND1C, DFFB, DHRSX, DHX15, DHX29, DHX30, DHX35, DHX36, DHX57, DIDO1, DIS3L, DLAT, DNAJC18, DOK2, DOK4, DPF2, DPH1, DPM1, DPY19L3, DRAP1, DRC4, DRC8, DRG1, DRG2, DSCAML1, DSCC1, DTYMK, DYNC2H1, DYNC2I2, E2F5, EBPL, EDRF1, EFCAB12, EFCAB5, EFHD2, EGFL8, EIF4B, EIF4EBP2, EPM2A, ERAP2, ERCC6L2, ERCC8, ERICH3, ERICH6, ERMP1, ERP27, ERP44, ESF1, ETV4, EWSR1, EXOC1, EXOG, EXOSC4, EXT2, EYA3, FABP4, FADS3, FAF2, FAM114A2, FAM169A, FAM174B, FAM76A, FAM78A, FAT2, FBP1, FBXL13, FDX1, FHAD1, FHIP2A, FIRRM, FJX1, FLACC1, FLVCR1, FLVCR2, FNTA, FOXK2, FOXN2, FUBP3, FUCA2, FURIN, FXR2, FYN, FYTTD1, GABPB1, GADD45B, GATA1, GATAD2A, GBP4, GCAT, GCSAM, GDE1, GGA3, GGNBP2, GGT5, GINM1, GLB1, GLB1L, GLIS3, GLMN, GLT8D2, GNL3L, GNS, GOLGA1, GOLGA2, GPBP1L1, GPD1L, GPR180, GRK5, GTF3C1, GTPBP8, GUCA1B, GUCD1, GXYLT1, GYG2, HBQ1, HERC5, HEXB, HHATL, HHEX, HIRIP3, HLA-DPA1, HLA-DQA1, HLCS, HMBOX1, HMGCL, HMGCLL1, HMGCR, HNRNPR, HNRNPUL1, HSD11B1, ICAM1, IDE, IDUA, IFFO2, IFT122, IFT25, IFT52, IGF2BP3, IGHMBP2, IGSF3, IKBIP, IL1RAPL2, IL2RG, IL4I1, ILKAP, ILRUN, IMP4, IMPA2, INTS3, INTS8, IPO9, IRF5, JAG1, JAKMIP2, KANK2, KANSL3, KAT8, KATNAL1, KATNBL1, KCNK17, KCNN4, KCTD3, KCTD7, KDM1A, KDM5A, KDM5B, KIAA0319L, KIAA0753, KIAA1217, KIF1C, KIF27, KLF13, KLHDC10, KLHDC9, KLHL18, KLHL41, KLHL6, KLHL8, KMO, KPNA3, KRCC1, KREMEN1, KRT20, KTN1, LACTB, LANCL2, LAP3, LAT2, LATS1, LDAF1, LDLR, LEMD3, LEO1, LEPROTL1, LHFPL3, LHFPL6, LHX4, LIN28B, LIN52, LIN7A, LKAAEAR1, LONRF1, LPIN3, LRRC39, LRRC63, LRRC9, LRSAM1, LSM12, LTAP1, LTB, LTN1, LUM, LZTR1, MACO1, MAD1L1, MAGT1, MAMDC2, MAML1, MAN1A2, MAP3K11, MAP4K1, MAPK8, MAU2, MB, MCM9, MECR, MED11, METTL16, METTL5, MFN1, MGAT1, MGLL, MICU2, MIGA1, MINPP1, MIOS, MITD1, MLC1, MLH1, MMP19, MMS19, MOSPD1, MRPL14, MRPL41, MRPS23, MRPS35, MRS2, MSL3, MSMP, MTCH2, MTERF3, MTFR1, MTHFD2L, MTMR14, MTMR4, MTPAP, MYBBP1A, MYO1D, MYO1H, MYO3A, MYO7A, N4BP1, NAA30, NAA35, NAA50, NADK2, NAGK, NAGS, NAPB, NAT10, NDFIP1, NDRG1, NECAB3, NEK4, NELFCD, NEMP1, NEU4, NFAM1, NFE2, NIM1K, NLRC5, NMRAL1, NMRK1, NOC2L, NOC3L, NOD1, NOD2, NOL7, NR2F6, NRDC, NSRP1, NSUN6, NUDCD1, NUDT5, NUMA1, NUP107, NUP133, NUP153, NUP155, NUP188, NUP85, NUP88, NUPR2, NWD1, ODAD2, ODC1, ODF2L, ORC3, OSCAR, OTOS, OTULIN, P2RX1, PACRG, PADI6, PAFAH2, PAICS, PALB2, PANK3, PARP11, PARP12, PATL1, PBRM1, PBXIP1, PCCB, PCDHGA4, PCGF5, PCID2, PDCL2, PDHX, PDIA5, PDIK1L, PER1, PEX1, PEX3, PGAP1, PGGT1B, PHACTR3, PHF12, PIEZO1, PIGH, PIGL, PIK3C2B, PIK3CG, PIM1, PIP4P2, PIP5K1A, PITPNB, PKIG, PLEC, PLPP7, PLXNA3, POGLUT3, POLD2, POLDIP3, POLG, POLK, POLR2L, POLR3B, POLR3D, POR, PPFIA3, PPM1A, PPME1, PPP1R11, PPP1R12C, PPP2CA, PPP5C, PRIMPOL, PRKCD, PROCR, PRR12, PSMD5, PSME3IP1, PTPA, PTPN6, PTPRA, PTPRE, PTPRN2, PTPRO, PTTG1, PTTG1IP, PUF60, PWWP2A, PZP, QTGAL, RAB11FIP4, RAB21, RAB22A, RAB28, RAB35, RAB40C, RAB43, RAB5A, RABL6, RAD54L2, RALB, RANBP17, RARS1, RASGEF1A, RASSF1, RAVER2, RBKS, RBM14, RBM24, RBMS2, RCBTB2, RCC2, REEP3, RELB, REST, RETREG3, REV1, RHBDL3, RIOX2, RLIM, RMC1, RNASEH1, RNF115, RNF135, RNF138, RNF207, RNF208, RPA1, RPA2, RPL24, RPRD1B, RPRD2, RPS2, RPS6KB1, RRM1, RRP7A, RSPRY1, RTCA, RTKN, RTN4RL1, RUBCN, RUFY4, RUSF1, RWDD2B, SAP25, SAP30BP, SCAF4, SCAI, SCAMP1, SCCPDH, SDAD1, SEC23B, SEL1L2, SEMA3G, SERAC1, SERINC3, SF1, SF3A1, SFSWAP, SFXN4, SGCD, SGSM1, SH3BGRL2, SH3GLB1, SH3PXD2B, SHANK3, SHOC2, SHPRH, SLAMF1, SLC11A2, SLC17A5, SLC24A4, SLC25A16, SLC35D1, SLC35E1, SLC35F5, SLC38A10, SLC39A12, SLC39A14, SLC39A3, SLC43A3, SLC9A1, SLF2, SMARCAD1, SMG7, SMURF2, SNAP47, SNAPC4, SNRNP48, SNW1, SNX32, SPATA16, SPHK2, SPIN1, SPINT1, SPPL2A, SRRM1, SSBP1, SSH3, ST6GALNAC4, ST6GALNAC5, ST7, STARD7, STAT6, STAU1, STRADA, STT3B, STX17, STX1B, STXBP2, STXBP4, SUCLG1, SUGP2, SURF2, SUZ12, SYMPK, SYNGR2, SYNJ2, SYNJ2BP, SYTL5, TACC1, TAF12, TAF6L, TAGAP, TAP1, TAX1BP3, TBC1D13, TBC1D2, TBC1D23, TBC1D2B, TBC1D7, TBKBP1, TBXA2R, TCEA3, TCEANC2, TCTN1, TDP1, TDP2, TENM4, TET1, TEX11, TFPI, TGFBI, TGS1, THAP6, TJAP1, TLE5, TLR8, TM7SF3, TM9SF4, TMBIM1, TMEM201, TMEM205, TMEM209, TMEM236, TMEM243, TMEM260, TMEM39A, TMEM63B, TMEM68, TNFRSF11A, TNFSF8, TNR, TNRC6C, TOGARAM1, TOM1L2, TPD52L2, TPGS2, TPR, TRAF2, TRAF6, TRAM1, TRAPPC13, TRIM24, TRIM4, TRIP10, TRIT1, TRMT10B, TRMT11, TRMT9B, TSG101, TSHZ1, TSR1, TTC31, TTL, TTN, TUBD1, TUBGCP2, TUBGCP4, TXLNG, TYW5, UBA2, UBA6, UBALD1, UBE2B, UBE2D4, UBE2E1, UBE2J1, UBE2K, UBE2Q2, UBE2V2, UBE2Z, UBE3D, UBLCP1, UBN1, UBXN2A, UFM1, UFSP2, UNC119B, UNC93B1, UNK, UPF1, UQCC2, USP13, USP2, USP28, USP46, UTP18, VAC14, VIP, VIPAS39, VIRMA, VPS26A, VPS37B, VPS4B, VRK2, VSIG2, VTA1, WARS1, WARS2, WDR11, WDR26, WDR3, WDR36, WDTC1, WIPF2, WTAP, XK, XKR6, XPNPEP1, XPO1, YAE1, YY1, ZBED5, ZBTB1, ZBTB10, ZBTB24, ZC2HC1A, ZC3H7B, ZCCHC2, ZCWPW2, ZFAT, ZFR, ZHX3, ZNF143, ZNF182, ZNF217, ZNF236, ZNF251, ZNF267, ZNF341, ZNF346, ZNF37A, ZNF420, ZNF44, ZNF496, ZNF512, ZNF568, ZNF605, ZNF746, ZNF76, ZNF786, ZNF789, ZNF790, ZNF829, ZNHIT2, ZSWIM8

Column: 41467_2022_33140_MOESM5_ESM.xlsx-322320_3_data_set_6842449_rh6lh-MIC_Knn_m5
Caption: segregation, we identified pathways that are differentially weighted in each microglia subtype using gene module**2**  Supplementary Data 2
Genes (662): AADAT, ABCA2, ABCD3, ABHD16A, ACACA, ACBD5, ACKR1, ACTL6B, ADAM22, ADAMTSL3, ADARB2, ADCY3, ADGRB3, ADGRL3, AGBL4, AGMO, AHRR, AHSP, AK3, AKAP6, ALDH1A1, ALDH2, AMFR, AMOTL2, AMT, ANAPC11, ANK3, ANKFN1, ANKRD28, ANKRD34C, ANP32A, APC2, APLP1, APOH, APRT, ARAP2, ARFGAP3, ARHGAP32, ARHGDIG, ARHGEF10, ARRDC5, ART3, ASCC1, ASTE1, AZI2, BACH1, BAMBI, BCAS1, BCR, BEND6, BICD1, BLTP2, BMP5, BMPR1A, BMPR1B, BRINP1, BRINP3, BRWD3, BZW2, C6orf136, C8A, CA10, CA14, CA2, CACNA2D1, CACNA2D3, CACNB2, CACNG8, CADM2, CADPS, CADPS2, CALR, CAMK1G, CARD6, CARMIL1, CARMIL2, CARNS1, CBARP, CBLN4, CCDC120, CCDC174, CCDC180, CCDC47, CCN4, CCSER1, CDC42BPA, CDH11, CDH19, CDH2, CDH7, CDH8, CDK17, CDK5RAP3, CELF1, CENPM, CEP126, CEP76, CFTR, CHAF1B, CHRNA6, CHRNG, CHST9, CHSY3, CLCN7, CLK1, CLVS1, CNTN1, CNTN3, CNTN4, CNTN6, CNTNAP2, COPS3, COPS6, COX10, COX16, CRABP1, CREG1, CRYAB, CSMD1, CSMD3, CSRP1, CTNNA2, CTNNA3, CTNNBIP1, CTNND2, CYLD, CYP7B1, DAAM2, DAPP1, DCPS, DDAH1, DDB2, DEF6, DEFB1, DENR, DGKB, DHRS7, DHX58, DIRAS3, DIS3L2, DLG2, DLG5, DLGAP1, DLGAP2, DMD, DNM3, DOCK3, DOCK9, DOT1L, DPM3, DPP10, DPYSL5, DRD2, DSCAM, DSTYK, DUSP23, DUSP6, EBF4, EDIL3, EDNRB, EFCAB6, EFNA5, EFTUD2, EHHADH, EML6, ENOX2, EPB41L5, EPHA10, EPHA5, EPHB6, EPHX4, EPN2, ERBB4, ERC2, ERCC4, ERCC6L, ERMARD, ERMN, EVA1C, EXOC5, EXOC7, FAM124A, FAM13C, FAM171A1, FBLN1, FBN1, FBRS, FCER1G, FGF13, FGF14, FGFR2, FKBP11, FKTN, FMN2, FOLH1, FRMD5, FSIP2, GAB1, GABRA2, GABRB1, GABRB2, GABRB3, GALNT11, GALNT13, GALNT17, GALNTL6, GAREM1, GFY, GIGYF1, GINS1, GJC1, GLIS1, GNAI1, GNAL, GOLGA7, GPC5, GPM6B, GPR37L1, GPRC5B, GPRIN1, GRB14, GRIA2, GRID2, GRIK2, GRIK4, GRIN2A, GRM1, GRM5, GRM7, GTPBP10, H1-2, HACL2, HAPLN2, HAUS5, HCN1, HECTD2, HECW2, HEPACAM, HERC6, HEY2, HFE, HHIP, HIVEP1, HNRNPC, HNRNPK, HOOK2, HOPX, HPSE2, HS3ST2, HS3ST5, HS6ST1, HS6ST3, HSD17B4, IGSF11, IK, IL10, IL1RAP, IL1RAPL1, ILDR2, IMPACT, IP6K2, IPPK, IQCJ-SCHIP1, IQSEC2, IRAK1, IREB2, ISOC2, ITPRID2, JAKMIP1, JAM3, JOSD2, KAZN, KCNB2, KCND2, KCNH1, KCNH5, KCNH8, KCNIP3, KCNIP4, KCNJ3, KCTD16, KCTD8, KDM3B, KDM4A, KHDRBS2, KHDRBS3, KIF1B, KIFC3, KIRREL3, KLHDC3, KLHL21, KLHL32, LARGE1, LDB1, LDB2, LHX6, LITAF, LMAN2, LONP2, LRCH2, LRFN4, LRFN5, LRP12, LRP1B, LRRC1, LRRC42, LRRC46, LRRC4B, LRRC7, LRRIQ1, LRRTM3, LRRTM4, LSAMP, LURAP1L, LUZP2, LYRM7, M6PR, MAFG, MAG, MAGI1, MAGI2, MAP3K13, MAP3K7, MAP7, MAPRE1, MAPT, MAST1, MAT2A, MBP, MCC, MCM7, MCPH1, MDGA2, MEGF10, MESD, METTL26, MFSD8, MGAT4C, MGST1, MICU3, MIDEAS, MILR1, MN1, MOB3B, MOBP, MOG, MOV10, MPDZ, MPG, MPPED2, MRPL21, MSANTD3-TMEFF1, MSH6, MTA1, MTUS2, MX2, MYH14, MYO16, MYO6, NALCN, NALF1, NAV3, NBEA, NCAM2, NCKAP1, NCOA6, NDP, NECAB1, NECTIN1, NEGR1, NEO1, NF2, NFASC, NFIB, NFKBIA, NISCH, NKAIN2, NKX6-2, NLGN1, NMT1, NOL4, NPAS2, NPAS3, NPSR1, NRDE2, NRG3, NRXN1, NRXN3, NSMCE4A, NT5M, NTM, NTRK2, NUDCD3, NUDT13, NUP35, NUP54, NWD2, OCA2, ODAD4, OLFM3, OPCML, OPLAH, OSBPL6, OTUD4, P4HB, PARD6A, PCDH19, PCDH7, PCDH9, PDCD11, PDE10A, PEX12, PEX5L, PHACTR1, PHTF1, PID1, PIK3R4, PINK1, PISD, PLCH1, PLEKHB1, PLEKHH1, PLEKHO2, PLIN3, PLLP, PLP1, PLXNA4, POGZ, POLR2G, POMT1, POU6F2, PPEF1, PPFIA2, PPIB, PPIC, PPIG, PPIP5K1, PPM1D, PPM1E, PPM1L, PPP1R14A, PPP1R18, PPP1R42, PPP1R8, PPP1R9A, PPP2R2B, PRICKLE1, PRKAA1, PRPF3, PRPF31, PRPF8, PRR16, PRXL2B, PSKH1, PTCHD4, PTGES2, PTGR1, PTK2, PTP4A2, PTPN14, PTPN23, PTPRD, PTPRR, PTPRS, PYROXD2, QDPR, RAC2, RAP1B, RAPGEF5, RASSF4, RBFOX1, RFTN2, RFX4, RFX7, RGS7, RIMS1, RIMS2, RIPK4, RLBP1, RNF10, RNF169, RNF185, RNF20, RNF220, ROBO1, ROBO2, RORA, RORB, RPAP1, RPAP2, RTN2, RUNDC3B, RYR2, RYR3, S100PBP, SAC3D1, SCG3, SCN3A, SCN8A, SDHAF3, SDK1, SDSL, SECISBP2L, SEMA3E, SEMA4B, SESN2, SETD1B, SETD7, SFXN3, SGCE, SGCZ, SGIP1, SGMS2, SHC3, SHISA6, SHISA7, SIRPD, SIRT2, SLAIN1, SLC12A2, SLC12A4, SLC16A9, SLC22A7, SLC24A2, SLC25A24, SLC25A39, SLC29A3, SLC35F1, SLC35F3, SLC38A11, SLC44A1, SLC44A5, SLC4A4, SLC6A15, SLC8A3, SLIT2, SLITRK5, SMAD5, SMARCAL1, SOCS7, SORBS1, SORBS2, SP1, SP4, SPACA9, SPARC, SPOCK1, SPOCK3, SPTAN1, SRD5A1, SREBF1, SRGAP1, SRI, STK11IP, STPG4, STXBP5L, STYK1, SUFU, SUMF1, SUPV3L1, SVBP, SYT14, TACR3, TAFA1, TAPBP, TARBP1, TBC1D8B, TBCA, TECPR1, TENM2, TENM3, TENT4A, TERF2, TEX10, TF, TGFBR3L, THSD7A, THSD7B, TIA1, TIAL1, TIMM50, TMEFF2, TMEM132B, TMEM132D, TMEM141, TMEM144, TMEM147, TMEM17, TMEM178B, TMEM200A, TMEM267, TMEM70, TMEM89, TMEM9, TMEM98, TMTC2, TNK2, TOX4, TRAFD1, TRIM25, TRIM41, TRIM58, TRMT61B, TSEN2, TSKS, TSPAN5, TST, TTC13, TTC39B, TTLL7, TTYH2, TXN, TXNRD3, UAP1, UBE2U, UCHL5, UGT8, UNC5B, UNC5C, UNC79, UPF3A, UROD, USP16, USP36, USP44, VDR, VMP1, VPS26C, VPS45, VXN, WDR1, WDR17, WDR37, WFDC1, WHAMM, WIPF3, WNK2, XKR4, XPNPEP3, XYLB, YBX1, ZBTB16, ZCCHC4, ZDHHC3, ZMYM6, ZNF136, ZNF14, ZNF227, ZNF235, ZNF276, ZNF354B, ZNF416, ZNF532, ZNF608, ZNF668, ZNF704, ZNF710, ZNF711, ZNF770, ZNF777, ZNF804B, ZNRF3

Column: 41467_2022_33140_MOESM5_ESM.xlsx-322320_3_data_set_6842449_rh6lh-MIC_Knn_m6
Caption: segregation, we identified pathways that are differentially weighted in each microglia subtype using gene module**2**  Supplementary Data 2
Genes (491): AADACL4, ABCF1, ACAA2, ACRBP, ACTR1B, ADCK2, ADGRG6, ADIRF, ADRB1, AGA, AGT, AIP, AIRIM, ALAD, ALDH3A2, ALKBH3, ANKRD13C, ANOS1, ANTXR1, AOC1, AP4M1, APBB2, APCDD1, APIP, APLN, APOD, APOE, ARPC5, ASF1B, ASPHD2, ATG101, ATP2B3, ATP6V1G1, ATP7B, ATXN7L2, AXL, B3GNT8, BCAN, BCAP29, BMAL2, BMERB1, BOLA1, BOLA3, BPIFA2, BTG2, C1QA, C1QB, C1QC, C1QL1, C1QTNF7, C3, C3orf18, C8orf34, CA8, CACNA1D, CALCA, CALCOCO2, CAMKK2, CAPG, CARS2, CAVIN3, CBLN3, CCDC124, CCL19, CD14, CD163L1, CD180, CD2, CD63, CD74, CD9, CD93, CDA, CDH15, CDH20, CDK5, CEBPD, CEMIP, CFAP20DC, CFP, CGREF1, CHIT1, CHMP2A, CHPF, CHPF2, CHTF18, CIB2, CISD1, CLEC10A, CLEC3B, CLIC2, CLSTN2, CMPK2, CNIH1, COMP, COPB2, COPG1, COX7A1, CPT1C, CPZ, CRIM1, CRTAP, CRY1, CSDC2, CSK, CST6, CTPS2, CTSA, CTSB, CTSC, CTSG, CTSH, CTSZ, CWC15, CX3CR1, CXorf38, CYBA, CYC1, DAD1, DCN, DCTD, DDB1, DDX39A, DDX39B, DDX46, DEGS1, DELE1, DERL2, DGKA, DGKH, DKC1, DKK1, DLG4, DMAP1, DNAAF10, DNAAF4, DNAH11, DNASE2B, DNER, DNPEP, DNPH1, DOK1, DPH6, DPP6, DPT, DPYSL4, DTX3L, EFHC1, EIF1, EIF3K, ELAVL1, ELMOD1, ELP2, EMP1, EMP3, ENPP2, ENTREP2, EPB41L4B, EPDR1, EPHA2, EPHA7, EPHB2, EPHB3, EPHB4, ERAP1, ERLEC1, ESPN, ETFB, ETV1, F10, F11R, F2R, FAM131C, FAM81B, FAU, FBXO21, FCGRT, FGD2, FGD6, FGL2, FIG4, FILIP1, FN1, FOLR2, FOXC1, FOXJ2, FPGS, FSHR, FSTL5, FTL, FYRD1, GADD45A, GAL, GAL3ST4, GAMT, GAS2L2, GET3, GFAP, GFRA4, GGT7, GIPC2, GIPR, GK5, GM2A, GNPDA2, GRIK1, GRM6, HADH, HADHB, HAS1, HAT1, HBM, HCFC1R1, HDAC3, HDHD5, HEATR6, HECW1, HIBCH, HLA-DRB5, HLA-E, HMOX1, HOMER1, HOXA9, HSP90B1, HSPA5, HTRA1, IARS2, IGF2, IGFBP3, IGFBP6, IGLON5, IGSF1, IHO1, INHBC, IQCH, ITGB1, ITGB4, JAML, KAT14, KDELR2, KIF9, KIT, KLF2, KLHL36, KPNA5, KPNA7, KRI1, KSR2, LAMP2, LAPTM5, LCMT1, LENG8, LEPR, LGALS1, LHX1, LILRA4, LMNA, LRCH4, LRP10, LRRC14, LRRC19, LRRC25, LTC4S, LY6E, MAOA, MAPKBP1, MARCKS, MECOM, MEI1, MGP, MGST3, MIB1, MMP24, MMRN1, MOCOS, MPHOSPH9, MRPL24, MRPL55, MTMR1, MVP, MYG1, MYL1, MYO15B, MYOC, NAMPT, NBEAL2, NDST3, NDUFA13, NDUFA3, NEK1, NELL1, NEMF, NPC2, NPLOC4, NPM2, NR2C2AP, NRN1L, NRP1, NSMCE1, NSUN3, NSUN4, NUP160, NUP205, NUP214, OLFML3, OS9, P2RY13, PAFAH1B3, PARVA, PCDH17, PCNA, PCP2, PDCD7, PDE6D, PDIA6, PDK4, PDXDC1, PGP, PHF10, PIGT, PIN4, PJVK, PLAT, PLCB2, PLGRKT, PLIN4, PLTP, POLN, POLR1E, POMK, PON2, PRDM5, PRLH, PSD2, PSMC3, PSMD3, PTPN21, RAB10, RAB39A, RABEP1, RAD1, RAD9B, RALGAPB, RAMP2, RARB, RBFOX3, RBM28, RBM41, RCC1, RDH5, RHBDD2, RHBDL1, RNASE1, RNASEH2C, RNF157, ROMO1, ROR1, RPAIN, RPF2, RPL10A, RPL11, RPL18A, RPL23, RPL28, RPL35, RPL35A, RPL38, RPLP0, RPLP1, RPLP2, RPN2, RPS11, RPS15, RPS16, RPS23, RPS28, RPS3, RPS5, RXRA, S100A1, S100A10, S100A4, S100A6, S100P, SAFB, SAP130, SBK1, SCARB1, SCD, SCGB3A1, SCPEP1, SEC11C, SEC62, SENP5, SERF2, SERPINA1, SGK1, SGSM3, SHKBP1, SHROOM3, SLC16A1, SLC16A5, SLC1A4, SLC1A6, SLC2A10, SLC30A5, SLC35A5, SLC35F4, SLC38A5, SLC6A1, SLC6A13, SLC7A7, SNCAIP, SNRPD1, SNTN, SNUPN, SON, SORCS1, SOX9, SPOCK2, SPTLC1, SRC, SREK1IP1, SRSF6, SSR2, SSR4, ST3GAL4, ST3GAL5, ST8SIA5, STAMBP, SUOX, SYF2, SYNDIG1, SYPL1, TAMM41, TBC1D31, TBC1D9B, TESPA1, TGFB1I1, TGFBR3, TIMD4, TIMM13, TIMM8B, TIMP1, TINAGL1, TK2, TLE1, TLR3, TMC6, TMED10, TMEM176B, TMEM258, TMEM59, TMIGD3, TNNC1, TOPAZ1, TPCN2, TPM2, TREM2, TRH, TRPC1, TRPM3, TRPV2, TSEN34, TSPAN4, TTC16, TXNRD1, UBA5, UBP1, UBTF, UQCRC1, URGCP, USHBP1, USP42, UTS2, VCAM1, VPS28, VSIG10, VTN, WSB1, XPO5, YPEL5, ZBTB18, ZDHHC15, ZER1, ZFTRAF1, ZFYVE1, ZNF593, ZNF654, ZSCAN22, ZW10

Column: 41467_2022_33140_MOESM5_ESM.xlsx-322320_3_data_set_6842449_rh6lh-MIC_Knn_m7
Caption: segregation, we identified pathways that are differentially weighted in each microglia subtype using gene module**2**  Supplementary Data 2
Genes (535): A2M, ABAT, ABCA8, ABCB11, ABCC9, ABCG1, ACSS1, ACVRL1, ADAM10, ADAM12, ADAM17, ADAMTS12, AEBP2, AFDN, AFF1, AIF1L, AIG1, AKAP13, AKT3, ALDH1L1, ALK, ALS2, AMDHD1, AMOT, ANKS1A, APBA1, APBB1IP, APP, APPL2, ARHGAP12, ARHGAP17, ARHGAP21, ARHGAP22, ARHGAP24, ARHGAP25, ARHGAP28, ARHGAP35, ARHGEF11, ARHGEF6, ARID5B, ARL8B, ARRB2, ATE1, ATG4C, ATP10D, ATP11C, ATP2C1, ATP7A, B3GLCT, B3GNT7, BATF3, BCAR3, BCKDHB, BICC1, BLNK, BLTP3A, BMP1, BMP2K, BNC1, BNC2, BOC, BTLA, C20orf96, C3orf70, C5, C9, CADM1, CALCB, CAMSAP2, CAMTA1, CASP10, CATSPER3, CCDC28A, CCDC50, CCDC6, CCDC69, CCDC80, CCNG2, CCPG1, CD2AP, CD84, CDC14A, CDH10, CDH6, CDKL5, CDR2, CEP112, CERS3, CFDP1, CHADL, CHD7, CHD9, CHDH, CHIC1, CHST15, CHSY1, CLASP2, CLEC1A, CNKSR3, COLEC12, CPEB4, CRAMP1, CREB3L2, CTTNBP2, CUX2, CYBRD1, CYP20A1, CYP27A1, CYRIA, CYTH3, DAAM1, DAPK1, DCAF6, DCC, DENND11, DEPTOR, DGKI, DHRS9, DHTKD1, DICER1, DIP2B, DIP2C, DLG1, DNAH10, DOCK10, DOCK4, DST, DTNBP1, DYRK2, EEFSEC, EFNB2, ELF2, ELMO1, ELP3, ENOSF1, ENOX1, ENTPD1, EPB41, EPB41L2, EPHA6, ERBIN, ETFA, EXT1, EXTL3, FAM114A1, FAM135B, FAM161A, FAM168A, FAM193B, FAR1, FBH1, FBXO25, FBXO28, FBXO31, FCHSD2, FER, FGD4, FH, FKBP14, FKBP6, FMN1, FNDC3A, FNIP1, FOXO3, FRAT2, FRMD4A, FSTL1, FUT8, FYB1, GAB2, GAB3, GABRR2, GALNT1, GAPVD1, GASK1A, GC, GCLC, GNA13, GNAQ, GNB4, GOLM2, GPC6, GPR137B, GRAMD1B, GRM3, GSTK1, GTF3C3, GUCY1A1, HDAC4, HDAC9, HDIP1, HEATR5A, HELZ, HERC2, HHIPL1, HK2, HPRT1, HPS3, HS3ST4, HSPA4L, HYCC1, HYDIN, IDH3A, IFNGR1, IFT140, IGF1, IGF2R, IKZF1, IL13RA1, IL18, IL6ST, INCENP, INPP4B, INTS10, INTS6, INTS6L, INTU, IQCK, IRF8, ITGB5, ITPK1, ITPR1, JAM2, KCNH3, KCNIP1, KCNJ2, KCNN2, KCNQ1, KCNQ3, KCTD13, KIAA0408, KIF16B, KLF12, KLF6, KLHDC4, KLHL7, L3MBTL4, LCP2, LDLRAD3, LGR4, LHFPL2, LIMCH1, LPIN2, LRCH1, LRMDA, LRP11, LRP6, MACC1, MAF, MAGEF1, MAML2, MAN2A1, MANBA, MAP3K14, MAP3K5, MAP3K8, MAP4K3, MAP4K4, MAPRE2, MAST4, MBOAT1, MCF2L2, MCM3, MED12L, MEF2A, MEF2C, MEIS2, MERTK, METTL15, MGAT5, MOSPD2, MRPS6, MSH4, MSR1, MTCL1, MTMR12, MTUS1, MXD4, MYLK3, MYOM2, MYOZ2, N4BP2L2, NAPEPLD, NAV2, NBL1, NCAM1, NCEH1, NCK1, NCK2, NCKAP1L, NCKAP5, NEDD4L, NEDD9, NEK7, NFIA, NFXL1, NHS, NHSL1, NIPAL1, NPC1, NPL, NRBP2, NREP, NUB1, NUDT9, OGFRL1, OPHN1, OSBPL1A, OTUD5, OVCH1, OXR1, P4HA1, PALS1, PAM, PARD3, PARN, PARP14, PBX3, PCMTD2, PDCD1LG2, PDE3A, PDE3B, PDE4B, PDE4D, PELI1, PELI2, PGM5, PHF6, PHIP, PHLPP1, PHTF2, PIK3CA, PIK3CB, PIP4K2A, PKIA, PLA2G12A, PLA2G4A, PLA2G7, PLAAT1, PLAAT2, PLAAT3, PLCB4, PLCL1, PLCL2, PLEK, PLEKHA8, PLPP1, PLXNA1, PLXNC1, PMEPA1, PNPLA7, POC1B, POLB, PPFIBP2, PPM1B, PPP1R21, PRDM1, PRDM11, PRKCA, PRKD1, PRKD3, PRTFDC1, PTPRU, PTX4, PXYLP1, PYROXD1, QKI, QSOX2, RAB40B, RAPGEF4, RARS2, RASAL2, RBPJ, RDX, REDIC1, REL, RERE, RGMB, RGS12, RHOBTB1, RHOBTB2, RICTOR, RIMKLB, RNF125, RNF13, RNF144B, RNF145, RNF150, RNF19A, RPS6KA3, RSPO2, RUFY3, RXFP2, RYBP, RYK, RYR1, SALL1, SAMD12, SAMD5, SAMSN1, SCMH1, SDCCAG8, SEC22A, SEC31A, SENP7, SESN1, SESN3, SETBP1, SETDB2, SGMS1, SGPP1, SH3BP5, SH3GL3, SH3KBP1, SLC15A1, SLC15A4, SLC22A23, SLC25A31, SLC2A13, SLC38A7, SLC49A4, SLC4A7, SLC8A1, SLC9A9, SLFN11, SLK, SMAD1, SMAP2, SNX18, SNX27, SNX29, SOAT1, SORL1, SPATS2, SRGAP3, SSBP2, ST3GAL6, ST6GALNAC3, STARD9, STIM2, STING1, STON2, STX6, STX7, STXBP6, SULF2, SUSD4, SUSD6, SWAP70, SYTL1, TAB2, TAF1B, TAL1, TANC1, TANC2, TARS3, TBC1D12, TBC1D14, TBC1D22B, TBC1D4, TBC1D5, TBC1D8, TBL1XR1, TBXAS1, TCP11L1, TDRD5, TDRD7, TDRP, TEC, TFG, TGFB2, TGFBR2, THOC1, THUMPD2, TIAM1, TLR4, TLR7, TMCC3, TMEM117, TMEM14A, TMEM178A, TMEM273, TMEM65, TMEM71, TMEM87A, TMTC1, TNFRSF10A, TNFSF10, TP53BP2, TP53INP1, TPM1, TRIM17, TRO, TSC22D3, TSPAN14, TTC7B, TTYH3, TULP4, TUT4, TUT7, TXNDC16, UGGT2, UGP2, UMAD1, USP24, USP53, USP6NL, USP8, USP9X, UTRN, VNN1, VPS39, VPS8, WASF2, WDFY2, WDR35, WDR49, WEE1, WNK1, WSCD2, WWC1, XRN1, YEATS4, YTHDC2, ZBTB7C, ZC3H12C, ZC4H2, ZDHHC17, ZFAND6, ZFHX3, ZFP90, ZFYVE26, ZNF681, ZNF821, ZSWIM6
